Source: Rummagene, which extracts columns of genes from supplementary tables. Genes are given as human symbols even where the study used another organism, and not in the table's order.

Genes (5): ATG7, AREG, PON2, STK24, MAPK1
Column: OMCL2022-1070968.pdf-5-ANXA1

Paper: PMC9713466
